Source: Rummagene, which extracts columns of genes from supplementary tables. Genes are given as human symbols even where the study used another organism, and not in the table's order.

Genes (23): ALDH2, OXT, PENK, CHRM3, ADRA2B, NTRK2, GABRG2, ADH7, CAT, SLC6A11, GRIK1, ADRA1A, ALDH1A1, SLC32A1, CHRNA4, OPRK1, NTSR1, GRM1, BDNF, MAOB, DRD2, GRIN2B, PRKCE
Column: v1.xml-Table_1-Gene_ID

Genes (5): PENK, OPRK1, NTRK2, MAOB, CAT
Column: v1.xml-Table_2-Gene_ID

Paper: PMC3869619
